Paper: PMC5667580
Gene lists read by software from the paper's tables and supplementary files (Rummagene). Names were converted to human gene symbols, whatever the organism studied; row order is not kept.

Column: mmc1.xlsx-Sheet1-genename
Caption: Data file E1
Genes (1034): LRRC3, OPRL1, SP100, SLC6A12, MTSS2, MYBPH, NKAIN1, ZNF26, SLC6A11, CCT6B, MEIOC, CD53, HILPDA, MACROD2, SDK1, CD1D, HSPA1B, C3AR1, PRDM6, NLRP1, ARHGEF17, DDX60L, SLC7A7, CFAP97, GNAI1, PKP2, MT-CYB, ITGA1, DUSP1, AHNAK, CCR1, ITGA2, GABBR2, H1-6, TRIM69, AIM2, EPB41L3, CYP19A1, POU4F2, COL23A1, GRPEL2, PPARA, AJUBA, ZDHHC2, OBSCN, STC2, CTSZ, FTL, SLA, VCAN, GBP4, CEBPE, TMEM129, SLC2A6, BMF, SLC33A2, NLRP12, PIR, PCDHGC5, DDIT4, PRPF3, MYL5, ISG20, SHISAL1, PSPH, PIK3AP1, IER3, TACC2, SH3TC1, CD83, PTGS2, ITGB2, EBF3, TAGAP, HELZ2, PDE4B, TSC22D3, TRAF3IP3, GPSM1, PKIB, ZC3H6, MT1E, MEGF6, TNF, MOCS1, BHLHE40, GSR, SERINC2, CCL22, PTGER4, SLC7A11, PAG1, NR4A1, AKR1C1, CNR1, PLXDC2, PAX5, KIAA1549, ATP1A3, JAG1, DSG2, PIWIL4, PALD1, ABCA2, SLC15A3, CPD, IQGAP2, CCDC78, ZBTB7B, SLITRK5, MAMLD1, TRIM22, TIGD5, CATSPERG, PMS1, C16orf86, SLC6A9, ERICH2, IRS1, RAB3IL1, P4HA1, KCNQ1, PCBP3, GDF1, CYSLTR1, PMP22, SLFN12, ADGRD1, NEGR1, UPB1, STUM, ABCG1, MTCL1, FGFRL1, EIF5, NT5E, S100P, IGFBP2, CLEC5A, IRAG2, PRR16, ZNF771, SMOX, RAB9B, TRIM2, FANCC, LAP3, SIGLEC14, LPXN, GRK4, KCNJ11, PAPOLB, NOXA1, HVCN1, MEI1, KHK, ZNF584, SOCS3, INHBE, KLHL23, OLFML3, MRC2, DHX58, OCSTAMP, GPR157, NREP, RIN2, GNG7, FCGR2A, DUSP4, FAM216A, F2R, CGREF1, DUSP2, PGGHG, RAB3A, DFFA, ANKRD34B, LY6E, TNFSF15, GBP2, FRMD4A, TMOD2, BTG1, AFAP1, RASGRP4, PARP14, CCR2, FCGRT, TNFAIP3, SIGLEC1, DUSP8, SAMHD1, MT-ND2, GOLGA8N, LRIG1, TJAP1, IFIT2, GEM, ZFP36L1, VSIG4, TMTC2, ANKS6, SH3BP5, UBE2J1, CCDC121, CCDC174, DPH5, KLLN, MT-CO2, FAM43A, MT-ND4, RIMKLA, CCDC170, ADA2, VIM, RIN3, PAGR1, SYDE2, ARK2C, FADS2, PDCD4, KANK2, SORCS2, MMP2, SNTA1, ARSB, LAMB3, NTN1, SLC40A1, KIF21B, OSBP2, GXYLT2, ZDHHC7, MT-ND3, SHE, ACP3, LPL, UPP1, SHFL, TRIP10, CXCL10, S100A11, TIMP1, SCRN1, AASS, NHSL2, CLIC4, ZNF251, KLF16, LPO, NEIL3, SLC48A1, SLC8A1, SLC19A2, ARRDC4, SLC4A8, WARS1, TMEM144, TBXA2R, LRRC34, BANK1, TRIB1, BCORL1, SLC12A5, COL4A4, SLC37A2, ATF3, S100A4, TFAM, ALOX5AP, DCAF4L1, TIMP3, JPH1, EMP1, A4GALT, DEFB1, STBD1, SOCS2, GSAP, SPNS3, IFIT3, FAP, APOL6, AXL, TBC1D30, DDX60, MEFV, ERBIN, CEACAM6, TTC32, KLF10, TMEM91, NRTN, STXBP5L, GRAMD1A, MT-ATP8, FRMD3, DNAI3, EXT1, AKR1C3, MT-ATP6, DUSP6, VEGFA, ZNF821, METTL21A, TRIM26, HSD11B1, STK17A, ZC3H12B, FGD3, ARHGAP42, TNFSF10, NDC80, IFI6, IRX6, NFKBIA, SESN2, GPR155, HDAC9, PARP10, HAPLN3, PPP1R15A, NCF1, OASL, SPRY1, LPAR4, PRLR, FLT3, PPP1R3C, GPA33, ZNF250, ENTPD1, ACVRL1, SACK1G, RUBCNL, ZBTB16, TMT1A, PKDCC, NLRC4, L3MBTL1, NEU3, DNAJC22, RNASE2, NPIPA1, OVCH1, TSLP, SLC15A4, REC8, SH2D3C, LIMD2, BMP6, H1-0, HUNK, PLEKHO1, FMN1, FCER1G, GPNMB, ATP8A1, HMOX1, NEO1, RNF212, IGSF6, ADAMTS10, TMTC1, LYZ, OAF, ANKRD22, KCNK5, TXNRD1, HSPA1A, RTL5, L3HYPDH, TEX22, UQCC6, GATA2, CD93, ABTB2, SYNPO, TMEM243, NOL4L, THBD, HSPA4L, KLC2, PLS1, TP63, ADARB1, NBPF1, TLCD1, PDLIM1, CDKN1A, CD209, ISG15, SLC25A29, CEBPB, PLOD2, NKD2, IL10RA, NMNAT3, RAB37, ITGA10, CYTH4, TESMIN, B3GNT7, SLC9A7, FOXF1, RSAD2, NFIA, DALRD3, BATF2, CD244, ITGAX, ISL2, NCR3, TSPAN18, MEX3A, MTMR11, HEBP1, ST3GAL4, RIMS3, RAB39A, DTX3L, SERPINB10, MSRB1, PHF7, ARL4C, NLRP11, PATJ, WNT5A, DRC10, SGK1, MYO1E, SESN3, RAB11FIP5, LFNG, IL1B, ZEB1, WNT3, DIPK1A, IL21R, CCDC157, UNC80, MELTF, H2BC26, HNMT, FOS, PRDM8, CXCR3, HIPK2, EGF, CFP, CASS4, SLC25A34, SDC2, IFIT5, LACC1, DUSP16, BEX1, SLC37A3, SLC16A9, RRM2, IFI35, CSF1R, FAM228B, DKK2, NHSL3, CLU, MBLAC2, MT1F, MYL9, PRRT4, PTGFR, CD101, PTPRE, PTX3, RHPN1, NFKBIZ, MYD88, STXBP6, LILRB2, MT-ND5, ZNF674, TLR1, BCL6, ZAR1, PARP9, SMPDL3B, ABHD14B, SH2B3, CIMAP1B, DEPTOR, LRP12, KLF2, SIK1, GPR65, SHC2, NPDC1, PEX39, TNFSF14, RNF32, BEND6, AFF3, RAPGEF4, RGS3, IFIH1, SIX4, PTPRU, CD180, CTNNA2, PTCRA, EPHB3, IL1RN, TNFRSF10B, ADAMTS9, TYMP, LAX1, ZNF280A, KREMEN2, EVI2A, SPTBN2, EGFL7, BAG2, HERC6, SAMD9L, LYN, RSAD1, TLCD3A, FHIT, CCL20, KMO, RHEBL1, ATP8B1, TYRO3, SERPINE1, KIF13A, RFLNB, GNAL, APBB1IP, HK3, PAX6, GRM1, FBXO39, RTL3, MSRB3, OSBPL5, TYROBP, BTG2, ATP6V1C2, FGD2, TPCN1, GRIP1, HESX1, SEMA3D, CACNA2D4, SPSB2, FAM161B, CUX2, IER2, LRP8, HRH2, HSF2BP, CMPK2, CPEB1, AKR1C2, ICA1, PALM, MPZ, ACVR1C, IMPA2, APOL3, THTPA, IL31RA, GSDMB, KCNQ4, CX3CR1, RGMB, DBI, ABHD17C, CEACAM19, B9D1, MACROD1, DNAI4, ECM1, RBM47, SASH1, TNK2, DRC7, ANKRD33B, E2F5, SCPEP1, WDR31, SYNC, MEX3B, OAS1, HACD1, NR4A2, RASGRP1, SYN3, MT2A, TGM4, COL18A1, ERBB2, SWAP70, EPAS1, AP1S2, KCNJ2, G0S2, TRMT61B, OGFRL1, HES1, CDKN1C, MB21D2, TEX19, PTPRO, STRA8, BIK, PHKA1, IQCN, SLFN5, ALS2CL, IRF7, TRIM25, PGM1, TCF23, SCIMP, ADAM9, SPECC1, TLR3, PLEK, TSKU, SRPX, CGNL1, PTPRF, ANXA3, FLRT1, ADAMTS3, VSIR, MPP3, ADAMTS1, PARP12, MT-CO3, ITGAM, ARHGAP31, MAFB, GBP1, H4C16, RCN3, MSC, FOSB, MT-ND6, TSPAN32, CMYA5, GNAZ, RAC3, KLF6, TERT, IPCEF1, EPSTI1, MT-ND1, IL16, ABHD8, HERC5, IL12A, SIGLEC11, TRIM38, DOP1B, MX2, IRF9, FXYD6, TGM2, ADAMTS8, LOX, XAF1, FLACC1, SCNN1D, EVI2B, PGD, HAGHL, BAIAP2L1, HYAL2, DNAJA4, PCOLCE2, TXLNB, ICAM4, DPYD, OSGIN1, IL7R, CYRIA, GCLM, LILRA1, RTL10, CYFIP2, TBC1D2B, CRACD, LILRB1, IRF8, GPM6B, AGT, DOK3, CXCL11, BCL3, PCDH10, PHF11, MMP14, MAPT, SNAP91, CA8, MILR1, VPS9D1, SH3BGRL3, FAM13B, ABCA3, IFITM1, ABCA1, MYCBPAP, SLC7A2, LY86, HSPA2, ZNF596, MT-CO1, PLD3, IFITM3, RINL, DNAJB9, MCEMP1, AADAT, ARL8A, BICDL1, KLHL29, RCBTB2, MCUB, HES6, GPR18, CARS1, CERS4, HHIPL1, ZNF385A, NCOA7, SLC43A2, PPARD, RND3, IFI27, LRP1, CSPG4, ASPNAT, PLA2G2C, NAGK, LILRB4, JDP2, NPIPA8, PLXND1, NUPR1, CMTM8, PTPRS, SERPINA1, CAMKK1, CD36, SERPINE2, TLCD3B, MPP7, RPL22L1, IFITM2, DNASE2, CD274, FZD5, SDC1, TFAP2C, PHLDA1, IFI44, SLC29A2, ME1, CTIF, HAVCR2, ARHGEF40, TIFAB, GPX8, IL4I1, NRARP, LAIR1, B4GALT2, SASH3, CNIH3, ZNF395, BEND3, KANK1, CENPU, HIVEP2, ADAMTSL4, ULBP1, SHROOM2, NCS1, FGD4, SLC17A7, MDGA1, PLSCR1, S1PR5, CKM, LILRB5, LPCAT4, SCAMP5, UNC93B1, DEFA4, MACIR, ASGR2, FGR, ANXA2, NPAS1, INHBB, SLAIN1, ANKRD24, C12orf75, RIGI, PCDHGC3, DPYSL2, ITGB7, SAMSN1, EIF4A2, IFNB1, OAS3, CUTC, ABCC1, HIVEP1, GBP5, CSF1, ESRP1, DIPK1B, FAM89A, AHNAK2, SLC16A6, GGT7, NQO1, EGR3, MYOF, SOX12, CHAC1, DCSTAMP, DAPP1, HLX, LGALSL, ANKRD16, ADORA3, RNF207, CHI3L1, UBA7, GPR84, PODNL1, KLF15, ABCB4, AFF2, YES1, ALOX15, SLC1A4, CLMB, MTURN, COL5A3, B4GALNT1, CA13, CRELD1, SORL1, CYBB, CACNA1D, ZNF174, DENND2D, ARRDC3, TM4SF1, SDS, EGR1, C5AR1, TLR7, TMEM86A, PEAK3, ZC3H12D, FAM111B, DUSP10, NEBL, KLF4, MYRF, NEXN, CPNE7, FAM20C, TREM1, CDR2, HS6ST1, GNB1L, PHF13, ORM1, CXCR4, PCDH12, NALF2, S1PR3, BMPER, ACAP1, HSPG2, TMSB4X, CST7, RNF41, BAG3, EML2, SP110, ATP10A, SC5D, FGFR1, CACNA1B, SERPINB2, ITGA7, PGR, ADRB1, FAM81A, POU2F2, ZFP36, CNTN4, CYB5R2, UNKL, TCFL5, PDPN, TMC7, ODAD2, OSBPL3, IFI16, F2RL3, EIF2AK2, CMBL, STON2, SAMD9, EMP3, NMRK1, MPO, LEPR, BRICD5, RXFP1, SRC, MAP1B, ANKRD55, GLIPR1, ACOX2, CAMK2D, CLGN, DLG3, ZNF862, SLC16A14, MT-ND4L, CAV1, ELOVL7, MICAL2, CCDC102A, CORO2A, GPR183, MYC, STAT1, CRIM1, PLEKHA4, AKAP13, FAM222A, EID3, A2M, HPDL, E2F8, LGALS3BP, ZIC5, ADGRG6, CIITA, FTH1, MAML2, TREML1, RNFT2, GAS7, SNAI1, CTNNBIP1, TRIM65, TNFSF13B, RMDN2, DPF3, LGALS9, ZNF844, GBGT1, SPTA1, MFAP4, PLD6, STAP1, HGD, RGS9BP, ZNF556, ACKR3, SRGAP1, FOSL2, CTH, RHOB, OCLN, ANKRD45, GUCY2F, HSPA8, SLC31A1, LMO4, VWDE, CSGALNACT1, TMEM140, ACP6, SDC4, EPHB1, TP53INP1, HLA-DRA, RLIG1, TLR6, DNAJB1, SEMA3F, RNF213, ITPRIP, ARID5B, CLCN4, LRRC20, TBX15, ORM2, SGMS2, USP18, SLC38A2, IFIT1, AVIL, TTC28, PDCD1LG2, CCRL2, CHN2, IL2RB, OAS2, MTSS1, DCLK2, ADM2, GREB1, SNX21, TNFRSF12A, IFI44L, LAMP5, NCAM1, STAT2, CXCL2

Column: mmc1.xlsx-Sheet1-bioMart_genename
Caption: Data file E1
Genes (1038): NEO1, SESN3, VSIG4, CCL3, CXCR4, ADARB1, MEIOC, TESMIN, SERPINB10, SYNPO, CTH, AKR1C1, TXNRD1, CD53, DDX60L, SMPDL3B, PLSCR1, MYL9, COL5A3, NLRP11, SC5D, LRP12, SERPINB2, LRP1, CLGN, AFAP1, LAP3, FCER1G, BATF2, KCNJ2, G0S2, SAMD9L, TNK2, CHN2, DEFB1, TRIB1, FOXF1, ACP3, RIN3, MYC, CHI3L1, SPSB2, CFP, GRIP1, IER2, C3AR1, IL10RA, DUSP2, CD209, GPM6B, HEBP1, EID3, LAMP5, EPHB1, PCOLCE2, ANKRD55, VCAN, FGFR1, HLX, CCL3L3, FGFRL1, DBI, SLC15A4, CCDC102A, H2AC18, TMEM86A, PHF13, ULBP1, FADS2, ADAMTS3, BEX1, NEIL3, OSBP2, CRIM1, LILRB4, IQCN, NCOA7, TTC28, ZNF862, ST3GAL4, H4C6, LYN, GBP4, COL23A1, NEBL, LAIR1, ZNF385A, DEPTOR, ITGA10, PLEK, ANXA2, POU2F2, ADA2, IFI35, HACD1, A4GALT, ANKRD24, TMEM91, ALOX15, CRELD1, HK3, GPR183, GBGT1, TERT, MT-CO3, RTL10, ZNF556, TRIM38, TNFSF14, RIN2, CST7, DDIT4, PARP9, RNF41, BANK1, BTG2, BHLHE40, GPA33, STC2, ZDHHC2, MT1F, DENND2D, SLAIN1, H1-6, CEACAM19, MT-ND5, CNTN4, IGSF6, FZD5, MT-ATP8, IQGAP2, INHBB, IFI44, ITPRIP, HIVEP1, NCAM1, FCGRT, MACROD2, KLLN, ITGA2, RHPN1, CPEB1, OLFML3, ODAD2, HERC5, SRGAP1, NCS1, SRC, B4GALNT1, PDCD4, NBPF1, SLITRK5, LPL, FCGR2A, ARSB, LPCAT4, MT-ND1, OSBPL3, PPP1R15A, IL31RA, MBLAC2, UBE2J1, ITGAX, ATP10A, CSF1, CD1D, BICDL1, PCDH10, OAS1, LILRB1, ZNRF3, SNTA1, APOL3, F2RL3, RTL5, RNF207, OAS2, PRRT4, IFIT5, SLC6A12, PLEKHO1, UBA7, C16orf86, SH3BP5, ZEB1, SNURF, FGD2, RMDN2, STXBP5L, TRIM25, FOSB, SLC31A1, ITGAM, H1-0, SCNN1D, CLU, LFNG, SEMA3D, PARP12, CEACAM6, EPHB3, FAM228B, ZNF844, EXT1, RHOB, CMPK2, ZIC5, ANXA8, FAM20C, MYO1E, GPX8, DUSP16, TNFAIP3, SOCS2, PAG1, ZDHHC7, CHAC1, ITGA1, ADAMTS10, ADAM9, BEND6, CYSLTR1, CXCL10, SPTA1, KLF16, SLC16A6, HSD11B1, SGMS2, CCDC121, JAG1, F2R, KIF21B, CMTM8, H4C9, TMT1A, TRAF3IP3, CCL23, SH2B3, BEND3, MYD88, C5AR1, AKR1C3, ARHGAP42, CXCL2, ZFP36L1, PEX39, SLC33A2, LY86, GATA2, SMOX, PODNL1, STK17A, DUSP8, KLF2, TSPAN32, SCIMP, TLR3, HAPLN3, HSPA8, RGMB, SLC1A4, PGM1, RIMS3, NT5E, B3GNT7, PLS1, SPTBN2, MCUB, FAM43A, DPYD, NOL4L, H2BC26, HNMT, RAC3, PSPH, SLFN12, OBSCN, TSKU, C12orf75, NALF2, PTPRO, DLG3, NHSL3, EML2, PIK3AP1, CCDC157, ZC3H12D, PPARA, TEX19, ZNF280A, MAFB, ADAMTS8, ECM1, TSLP, ATF3, B4GALT2, MT-CO2, ACVRL1, LMO4, CGNL1, PIR, OCSTAMP, MT1E, NR4A1, ITGB2, CDKN1C, DRC10, IER3, TLCD3A, PKDCC, EIF5, TRIM22, RAB39A, NLRP1, ADORA3, RCN3, CLEC5A, NPIPA8, FAM216A, RAB3IL1, GREB1, MAPT, RNFT2, AKAP13, TNFSF10, NCR3, MFAP4, ZNF674, CLCN4, SHROOM2, GSR, PHLDA1, CATSPERG, CD101, SDS, PHKA1, TYROBP, PCDH12, OSBPL5, CTSZ, PRDM8, PGR, GBP5, CPNE7, AP1S2, NUPR1, ADGRG6, BTG1, KCNQ1, WNT5A, FAM13B, RUBCNL, IL2RB, TBXA2R, CNR1, RNF213, CYRIA, RASGRP1, FGD4, SLC43A2, RGS9BP, SOCS3, ACKR3, TP53INP1, CNIH3, SLA, IFITM3, TSPAN18, AADAT, RCBTB2, ABCB4, TLCD3B, AKR1C2, IFITM1, AFF3, CD93, NCF1, PTGFR, NLRC4, S1PR5, AGT, IFI16, DSG2, SORCS2, TCFL5, CCRL2, APOL6, ABHD14B, ZFP36, PDLIM1, CAV1, DIPK1A, PHF7, LAMB3, CFAP97, SPECC1, HERC6, DPH5, L3HYPDH, NRTN, MELTF, MTSS2, SLC19A2, MT-ND4L, ALS2CL, RRM2, CORO2A, DCAF4L1, ASGR2, MTURN, IGFBP2, XAF1, ANKS6, PAPOLB, SLC25A29, DNAI4, RGS3, TMC7, CARS1, PCDHGC5, GBP1, EVI2B, SLC17A7, PHF11, BMP6, KCNK5, MT-CO1, ACOX2, SPRY1, PEAK3, SIGLEC14, GCLM, SERINC2, FLACC1, TGM2, IFIT1, EPAS1, EBF3, SIGLEC11, PCBP3, TMOD2, H3C1, TLCD1, ARK2C, IL21R, NFIA, BCL3, CCDC78, ADAMTSL4, PARP10, MT-ND6, SHFL, FAM161B, LRP8, KLF15, RLIG1, NEXN, ABTB2, PLD6, TNFRSF12A, TBX15, AIM2, ITGA7, MACROD1, PTX3, EVI2A, PKP2, RNF212, SLFN5, TBC1D30, NQO1, SLC7A11, HVCN1, RAB3A, ERBIN, LOX, ARHGAP31, MMP2, MT-ND4, TRIM26, MMP14, CCDC174, GBP2, PAX6, PTPRE, MT-ND3, PTGER4, MTCL1, TMTC1, MX2, FTH1, ATP6V1C2, ISG15, CAMK2D, ACP6, CCDC170, IFI44L, DALRD3, POU4F2, TPCN1, GLIPR1, PDE4B, TYRO3, MOCS1, MRC2, RFLNB, NDC80, GRPEL2, SH3BGRL3, CPD, ADAMTS9, ANKRD34B, FBXO39, ACVR1C, H4C16, LACC1, PPP1R3C, MT-CYB, KCNJ11, ANKRD33B, TIMP3, BCL6, CMYA5, TEX22, HLA-DRA, LPAR4, ZNF251, SAMHD1, ORM2, MEX3A, ZNF26, SLC48A1, S1PR3, MPP3, TNF, MYBPH, ARHGEF17, OASL, HHIPL1, TBC1D2B, ZAR1, WDR31, CIMAP1B, TFAP2C, CXCR3, PKIB, CLIC4, TAGAP, DIPK1B, AFF2, VIM, FOSL2, TBC1D16, GSAP, SLC25A34, IRS1, MSRB1, OAF, TMEM129, VSIR, RXFP1, GPNMB, PCDH20, DUSP10, HDAC9, PDCD1LG2, ADGRD1, PRR16, IL4I1, USP18, H2BC9, AVIL, LAX1, HSPA2, S100P, HES1, HSPG2, FAM222A, SLC16A14, STXBP6, SLC6A11, PPARD, TFAM, DUSP6, TIFAB, MSC, CASS4, GABBR2, RSAD2, IFI27, ISG20, FLT3, IKBKE, PLXDC2, SCAMP5, JPH1, LGALS9, GAS7, KIF13A, CD83, MAP1B, MB21D2, SRPX, SP110, SLC2A6, IL1B, KANK2, NFKBIA, MDGA1, A2M, SWAP70, STAT2, RHEBL1, LILRB2, H4C14, OAS3, HRH2, FAM89A, NRARP, CXCL11, IL1RN, MILR1, RHEX, ESRP1, GPR84, ORM1, SLC37A2, HAGHL, GNG7, HILPDA, HPDL, RAB11FIP5, JDP2, SLC7A2, PALD1, MPO, CCL4L1, IFNB1, GPR65, FAP, PTGS2, MT2A, CGREF1, ACAP1, LRRC20, SHISAL1, LENG9, UQCC6, LGALS3BP, HSPA4L, ABHD8, PRPF3, KLHL23, GEM, CCL20, GRAMD1A, SHE, CTNNBIP1, SASH3, LPXN, OGFRL1, ZNF250, TACC2, E2F8, PTCRA, TTC32, TYMP, ABCC1, SDC4, EGR1, AXL, MTMR11, DDX60, OCLN, LILRB5, GPR155, FOS, ICAM4, KLF10, TLR7, ISL2, SAMSN1, TMEM144, BMF, ABHD17C, SH3TC1, COL4A4, ERBB2, SLC38A2, SYN3, SLC4A8, CX3CR1, PLD3, CDR2, CA13, SIGLEC1, DFFA, KIAA1549, LIMD2, SLC15A3, SYDE2, NEGR1, EPSTI1, UNKL, FGR, NOXA1, TLR6, ABCA1, PRDM6, LYZ, S100A11, LRIG1, CAMKK1, CD274, TMEM243, VEGFA, PGD, MYCBPAP, CUX2, CRACD, IRX6, MAML2, GOLGA8Q, DPF3, SDK1, NLRP12, SPNS3, KLF6, STUM, THBD, LILRA1, EMP1, FTL, RAPGEF4, ME1, LEPR, DUSP1, SCRN1, HMOX1, PTPRU, ADM2, SCPEP1, METTL21A, RIMKLA, HESX1, PLXND1, BRICD5, LRRC3, HUNK, FMN1, OSGIN1, PLOD2, RINL, STRA8, IMPA2, PTPRF, GNB1L, KCNQ4, ANKRD16, SLC29A2, MPP7, TRMT61B, CERS4, TLR1, IRF9, IFI6, TNFSF13B, ZC3H12B, MEI1, NMRK1, AJUBA, CEBPE, CA8, HAVCR2, FRMD3, LRRC34, HIVEP2, KLC2, KMO, SLC7A7, BMPER, H4C1, ARL4C, IRAG2, HIPK2, HSF2BP, SESN2, PCDHGC3, PAGR1, VWDE, MEX3B, UPB1, SLC9A7, ARL8A, SAMD9, KANK1, CENPU, ZNF821, CMBL, IRF8, GXYLT2, STAT1, ZNF174, CCR1, PMS1, TIMP1, TRIP10, SLC8A1, ICA1, HES6, ENTPD1, MARCKS, EIF2AK2, CSF1R, TNFRSF10B, UNC80, NKAIN1, ERICH2, NHSL2, ATP8B1, FXYD6, TMEM140, DOP1B, HSPA1B, GSDMB, FAM81A, RTL3, PLA2G2C, FLRT1, STON2, ARRDC4, CD36, LY6E, RAB37, E2F5, KREMEN2, B9D1, NPIPA7, TRIM2, RNF32, L3MBTL1, TP63, BAG2, SACK1G, BIK, CUTC, CYTH4, ATP1A3, ATP8A1, BCORL1, SH2D3C, NKD2, CERS1, TJAP1, PIWIL4, PDPN, SERPINE1, NR4A2, KHK, ZNF596, APBB1IP, ARHGEF40, CCT6B, TCF23, ALOX5AP, SORL1, TMSB4X, TSC22D3, IL16, DCSTAMP, MT-ATP6, IRF7, EMP3, CYP19A1, EGF, ZC3H6, SP100, STAP1, SDC2, ANXA3, CD180, PAX5, PGGHG, GOLGA8O, GOLGA8N, GPSM1, P4HA1, MICAL2, COL18A1, ZBTB7B, MYL5, MEFV, SASH1, TREML1, MT-ND2, FAM47E-STBD1, WARS1, IPCEF1, TIGD5, IFIH1, ZNF584, SEMA3F, ADAMTS1, SERPINE2, CIITA, GRK4, SLC12A5, MACIR, DNAI3, CCL3L1, BAG3, ZNF395, CDKN1A, ZBTB16, HS6ST1, NEU3, SIK1, INHBE, FGD3, EPB41L3, H2BC3, DCLK2, CTIF, CLMB, RPL22L1, DOK3, BAIAP2L1, CCL22, ARID5B, NPDC1, FHIT, GRM1, MYRF, CYFIP2, SOX12, CD244, TREM1, RSAD1, SNX21, RBM47, RIGI, RASGRP4, ZNF487, SLC37A3, TXNIP, ELOVL7, DHX58, TRIM65, SLC40A1, NPAS1, KLHL29, IL7R, GUCY2F, SHC2, SLC16A9, UNC93B1, GGT7, MSRB3, SYNC, ANKRD22, ABCA2, HSPA1A, DTX3L, AASS, CYBB, ZNF771, IFIT3, PARP14, ITGB7, SIGLEC16, MYOF, PALM, S100A4, FRMD4A, MTSS1, REC8, ARRDC3, GPR157, CEBPB, RND3, MPZ, UPP1, VPS9D1, PLEKHA4, NREP, H2BC17, GPR18, TNFSF15, CCR2, FANCC, OPRL1, PRLR, PTPRS, EIF4A2, NTN1, TRIM69, OVCH1, WNT3, TM4SF1, TXLNB, EGFL7, CKM, LGALSL, CYB5R2, DEFA4, DPYSL2, NFKBIZ, ABCA3, FAM111B, SDC1, HELZ2, SIX4, TGM4, PMP22, MCEMP1, SGK1, TMTC2, DKK2, DAPP1, DUSP4, RAB9B, MAMLD1, KLF4, DRC7, IL12A, ANKRD45, IFITM2, HYAL2, LPO, ABCG1, EGR3, SLC6A9, IFIT2, ADRB1, YES1, HGD, CSPG4, MEGF6
